Source: Rummagene, which extracts columns of genes from supplementary tables. Genes are given as human symbols even where the study used another organism, and not in the table's order.

Genes (1013): ABCA3, ABTB3, ACAN, ACBD5, ACO1, ACSF3, ACSL5, ACTA1, ACTRT3, ACY3, ADAMTS12, ADAMTS17, ADAMTS2, ADAMTS20, ADAMTSL2, ADARB2, ADGRA1, ADGRB1, ADGRD1, ADGRL2, ADGRL3, ADGRL4, ADGRV1, ADIRF, ADRA1B, AFAP1L2, AFF1, AGAP6, AK5, ALCAM, ALG10, ALG10B, ALG3, ALOX12B, ALPG, AMER2, AMOTL2, AMY1C, AMZ2, ANK1, ANKDD1A, ANKRD18A, ANKRD20A1, ANKRD30A, ANKS1B, ANP32E, ANXA2R, APBB1IP, APP, ARHGAP40, ARHGEF25, ARID5A, ARL4D, ARL9, ARPP21, ARRDC4, ASB5, ASCL4, ASIC3, ASS1, ATAD3A, ATCAY, ATF6, ATG10, ATOH1, ATP12A, ATP13A4, ATP1A1, ATP23, ATP5PD, ATPSCKMT, AUTS2, B3GAT1, B3GNT6, BANK1, BANP, BBS9, BCAS3, BCAT2, BCL6, BDH1, BHLHA9, BLM, BMP3, BMS1, BNC1, BSDC1, BSX, BTRC, BUD13, C10orf67, C12orf75, C13orf42, C16orf82, C1QC, C1orf74, C2CD4D, C4orf33, C8orf34, C8orf44-SGK3, C8orf58, CA10, CABCOCO1, CACNA1C, CACNA1H, CACNB2, CACNG7, CADM2, CALHM6, CAMTA1, CARD14, CARD18, CARNS1, CBLN4, CCDC144A, CCDC152, CCDC178, CCDC185, CCDC60, CCDC81, CCDC88B, CCDC89, CCND2, CCNE1, CD164L2, CD1D, CD34, CD53, CD70, CD96, CDC14C, CDC20B, CDC42EP3, CDC7, CDCA7L, CDCP1, CDH10, CDH11, CDH12, CDH15, CDH18, CDH19, CDH6, CDH8, CDH9, CDIN1, CDK13, CDK20, CDKAL1, CDX2, CELF2, CELF4, CENPC, CENPF, CEP44, CES2, CFAP144, CFAP276, CFAP300, CFAP418, CFAP46, CFAP74, CFDP1, CHD5, CHL1, CHN1, CHRNA1, CHRNA7, CHRNB4, CHST9, CIMIP1, CIRSR, CITED2, CIZ1, CLASP1, CLCN1, CLDN1, CLDN14, CLDN23, CLEC5A, CLXN, CMPK2, CMYA5, CNBD1, CNGA3, CNPY1, CNTLN, CNTN4, CNTN5, CNTN6, CNTNAP3B, CNTNAP5, COL12A1, COL16A1, COL25A1, COL7A1, CPLX1, CPNE4, CPNE8, CPOX, CR1L, CREG2, CRIM1, CRY2, CSGALNACT1, CSMD1, CSMD3, CSNK1G3, CSNK2A2IP, CST6, CTNNA3, CTNND2, CTSB, CXCL5, CYLC2, CYP19A1, DAB1, DAW1, DCHS2, DDX18, DEFB115, DERL1, DGKI, DHRS4L2, DIPK2A, DIRAS3, DLGAP1, DLGAP2, DLL1, DLX1, DMBX1, DMRT3, DNAH2, DNAJC12, DNM1, DOCK1, DPF1, DPP6, DPY19L1, DRC5, DSCAM, DSCAML1, DSEL, DTHD1, DUSP10, DUSP22, DUXA, DYNLRB1, DYNLT5, DYRK1B, DZIP1, EBF1, EBF3, ECHDC3, ECI2, EDEM1, EEF2KMT, EFNA2, EFNA5, EGF, EIF2S3B, EIF3CL, EIPR1, ELAPOR2, ELOVL7, EMX2, EN1, ENDOV, ENO4, ENPP4, ENPP6, ENTPD8, ENTREP2, EPB41L3, EPHA5, EPHB3, EPPK1, EPS8L1, ERVMER34-1, ESM1, ETS2, ETV1, EVC2, EVX2, EXD3, EYS, FABP5, FAHD2A, FAHD2B, FAM107B, FAM110B, FAM162B, FAM168B, FAM20C, FAM227B, FBRSL1, FBXL16, FBXL2, FBXO8, FERD3L, FEZF1, FGF12, FGF14, FGF8, FGG, FKBP11, FLI1, FLNC, FLT4, FMC1-LUC7L2, FMN1, FMNL3, FNDC11, FOXB1, FOXB2, FOXD1, FOXD2, FOXE1, FOXJ2, FOXJ3, FOXO1, FOXO6, FRG1, FRG2B, FRK, FRZB, FXYD1, FXYD4, FYB2, G2E3, GABRB3, GABRG2, GAD1, GADD45B, GALNT17, GALNT6, GALNT9, GALNTL6, GALR1, GARIN1A, GARIN5A, GARIN5B, GAS6, GATA3, GDAP1, GDNF, GFM1, GFPT2, GLI3, GLIPR1L2, GLYATL1, GMDS, GMNC, GNAS, GNB4, GNG12, GNG7, GOLGA6L1, GOLGA6L6, GOLGA8B, GOLGA8G, GOLGA8J, GOLIM4, GP9, GPAM, GPC5, GPM6A, GPR141, GPR149, GPR180, GPR19, GPR33, GPR39, GPR78, GPRIN3, GPX8, GRAMD2B, GRIN2D, GRM5, GRM7, GRN, GSDMC, GSPT1, GSTM4, GSX1, GTF2IRD1, GULP1, GYPC, H1-10, H2BC13, H2BC18, H3-7, H3Y1, HADHA, HDAC4, HECW1, HELT, HELZ2, HEMK2, HERC3, HGSNAT, HIF1AN, HIF3A, HIVEP3, HJV, HK1, HLF, HLX, HMCN1, HMX3, HOXA10, HOXA13, HOXB1, HOXB4, HOXB9, HOXD3, HOXD8, HSD17B11, HTR5A, HTR7, HYLS1, ID4, IFT22, IGFBP7, IL12RB2, IL1RAP, IL20RA, ILDR1, IMPACT, IMPDH1, ING2, INSIG2, INTU, IPO11, IQSEC3, IRX1, IRX6, ITGAX, ITPKB, KATNAL2, KBTBD12, KCNA1, KCNC2, KCNH2, KCNH6, KCNH7, KCNJ12, KCNN3, KCNQ4, KCNV1, KDM4A, KDM4C, KEAP1, KIF25, KIF5C, KIFAP3, KIRREL1, KIZ, KLF4, KLHDC4, KLHL1, KLK5, KLRG2, KNDC1, KRT83, KYNU, LAMA2, LAMA4, LAPTM4B, LAPTM5, LBX1, LCN10, LEKR1, LHFPL3, LHX1, LHX8, LILRA6, LIMCH1, LIN28A, LINGO2, LMF1, LMO3, LNPK, LOC102724652, LOC647264, LONRF2, LOXHD1, LRCOL1, LRRC3B, LRRTM4, LSAMP, LTA4H, LTBP4, LYPD5, LYPD6, MAB21L1, MAD2L1, MAFA, MAGI2, MALRD1, MAN2B1, MAP1LC3B2, MAP2K3, MARCHF1, MAST1, MAST2, MAT2B, MCTP2, MDFIC2, MED27, MEF2C, MEGF6, MEIS2, MELK, MEPE, MEST, METRNL, MFAP2, MGA, MGAT4D, MGAT5, MGAT5B, MICALL2, MINAR1, MKI67, MKLN1, MLF1, MLLT3, MNX1, MPDU1, MRM1, MROH5, MRPL14, MRPL36, MRPS30, MSX2, MT1A, MTSS1, MTUS2, MYBPC1, MYBPC2, MYH14, MYH7B, MYO1D, MYO1F, MYRFL, MZT1, NACC2, NAF1, NAPG, NCAM2, NCAPD3, NCKAP5, NDRG1, NDUFA10, NDUFA11, NECTIN1, NEDD4L, NEGR1, NELL2, NETO1, NEUROG2, NFATC1, NFE2L3, NFIB, NIBAN1, NIPA1, NKX2-2, NKX2-3, NKX2-5, NKX2-6, NKX3-2, NKX6-1, NLGN1, NLRP1, NME1, NMNAT3, NMRAL1, NMRK2, NMU, NOCT, NOL4, NOTCH1, NOTUM, NOVA1, NOVA2, NPFFR2, NPHP4, NR2F1, NR3C1, NR4A2, NR5A1, NRF1, NRN1, NRROS, NSUN7, NTAQ1, NUDT12, NVL, NXPH4, OCA2, ODF1, ODF2L, OLFM1, OLIG3, ONECUT1, ONECUT3, OPCML, OPRM1, OR10H2, OR11H7, OR2C1, OR2V2, OR7A17, OR8A1, OSR1, OTOS, OXCT1, OXR1, PABPC3, PABPC4L, PAH, PAK1, PALLD, PAM, PARP12, PARP8, PAX3, PAX5, PBX1, PBX3, PCBP3, PCDH15, PCDH18, PCDH7, PCDHA7, PCDHA8, PCDHAC1, PCDHGA8, PCDHGB3, PCDHGC4, PCP4L1, PDCD1, PDCD11, PDE1C, PDE4B, PDE6B, PDE7B, PDGFA, PECAM1, PF4, PF4V1, PFKP, PHYH, PIK3C3, PITX2, PKDCC, PKHD1, PKIA, PKP2, PLA2G2C, PLA2G4A, PLA2R1, PLAAT3, PLBD1, PLCE1, PLCH2, PLCXD3, PLEKHG4B, PLEKHG5, PLEKHM3, PLPP3, PLPP4, PLPP7, PNLIPRP2, PNPLA7, POLG, POLR3F, POM121L12, PON1, POSTN, POT1, POU2AF3, POU3F3, POU4F2, POU4F3, PPFIA2, PPIL4, PPP1R13L, PPP1R3A, PRDM14, PRDM16, PRDM5, PRDM6, PRDM7, PRDM8, PRDM9, PRELID2, PRELID3B, PRIM2, PRKCG, PRKCQ, PRKG1, PROM1, PRPF8, PRR20A, PRR20E, PRR20G, PRSS16, PRSS3, PRSS33, PRSS50, PSAT1, PTBP1, PTGER4, PTGFR, PTGS1, PTK6, PTPRD, PTPRM, PTPRN2, PYY, RAB11FIP2, RAB6C, RAB6D, RABGAP1L, RAET1G, RALA, RASA3, RASGEF1C, RBFOX1, RBPMS2, RCSD1, REG3G, RFLNA, RFX2, RGCC, RGMB, RGS17, RGS3, RGS7, RGS9, RHBDF2, RHCG, RHOBTB1, RHOF, RIMBP2, RLN2, RNF10, RNF212, ROBO1, ROBO2, RP1L1, RPL22L1, RPN1, RPS6KA2, RPUSD1, RRP12, RTP4, RTP5, RXRG, RYR1, S100A6, SALL3, SAMD5, SASH1, SCIN, SCN10A, SCRT2, SDR16C5, SEC14L1, SEC23IP, SECTM1, SELENOK, SEMA3A, SEMA3C, SENP8, SEPTIN14, SEPTIN7, SERTAD4, SERTM1, SETDB1, SFRP1, SFSWAP, SGCZ, SGIP1, SGSM2, SH3GL2, SHANK2, SHOX2, SHQ1, SKAP1, SLC16A7, SLC17A7, SLC1A1, SLC1A4, SLC24A3, SLC25A16, SLC25A24, SLC26A3, SLC28A3, SLC2A2, SLC2A5, SLC35B3, SLC36A4, SLC38A4, SLC39A10, SLC39A12, SLC43A1, SLC45A4, SLC6A19, SLC6A3, SLC7A5, SLC7A7, SLC8A1, SLC9A3, SLITRK1, SLITRK3, SLITRK5, SMARCD2, SMIM21, SNAP47, SNRPN, SNTB1, SNX10, SOCS6, SOHLH2, SORCS1, SOX1, SOX21, SOX4, SOX7, SOX8, SPACA6, SPACA7, SPAG16, SPATA17, SPATA22, SPATA31A7, SPATA31D1, SPATA31F1, SPMIP5, SPOCK3, SQOR, SRRM4, SSTR5, ST14, ST18, ST3GAL1, ST8SIA4, ST8SIA6, STAC, STC2, STMN4, SUSD5, SVOPL, SYK, SYT17, SYT9, TACR3, TAFA2, TAGLN2, TARS1, TAS1R3, TBC1D22B, TBC1D2B, TBL1XR1, TBX20, TBX3, TBX5, TCERG1L, TEKT3, TEKTL1, TENM2, TENM3, TENT4A, TERT, TEX51, TFAP2A, TFAP2B, THBS1, THNSL2, THSD7A, TKTL2, TLE4, TLR4, TLX1, TM2D3, TMC3, TMEM121, TMEM132B, TMEM132C, TMEM171, TMEM229A, TMEM82, TMPRSS15, TNFRSF10A, TNFRSF14, TNFRSF1B, TNFRSF9, TNFSF12, TNFSF14, TNNC2, TNR, TNRC6C, TP53TG3B, TPT1, TPTE, TPTE2, TRAPPC9, TREH, TRHDE, TRIM49, TRIM69, TRIM71, TRIML1, TRIP13, TRPM8, TSPAN9, TTC29, TUBB8B, TXNRD1, UBASH3B, UBE2C, UBE3A, UBR2, UCHL1, UHMK1, UNC13C, UNC5A, UNC5D, UNCX, USP22, USP8, VSTM2A, VSTM4, VWA8, VWF, WASF2, WASF3, WASHC3, WDR18, WDR72, WNT11, WNT4, WNT5B, XKR5, XPNPEP1, YAP1, YPEL4, YTHDC2, ZBTB40, ZBTB45, ZC3H18, ZCWPW2, ZDHHC11, ZDHHC14, ZFP42, ZFP82, ZFR2, ZG16, ZIC4, ZIC5, ZIM2, ZNF177, ZNF208, ZNF285, ZNF287, ZNF322, ZNF337, ZNF33B, ZNF365, ZNF415, ZNF423, ZNF429, ZNF43, ZNF443, ZNF469, ZNF485, ZNF486, ZNF516, ZNF518B, ZNF525, ZNF543, ZNF544, ZNF558, ZNF559, ZNF560, ZNF589, ZNF610, ZNF621, ZNF638, ZNF665, ZNF667, ZNF670, ZNF675, ZNF680, ZNF682, ZNF701, ZNF726, ZNF730, ZNF740, ZNF763, ZNF777, ZNF786, ZNF816-ZNF321P, ZNF836, ZNF843, ZNF844, ZNF90, ZSCAN1, ZSCAN9, ZWINT
Column: 41467_2022_35650_MOESM4_ESM.xlsx-Data_S5_allele-specific_CGIs-Unnamed_9
Caption: (see Methods). Therefore, we generated four datasets from PCR-amplified genomic DNA of Escherichia coli K1**2**  Supplementary Data 1-7

Genes (1100): A1BG, A2M, AASDH, ABCC12, ACBD5, ACKR3, ACOT11, ACOT7, ACOT9, ACSL4, ACTRT3, ADAM32, ADAMTS7, ADAMTSL5, ADARB2, ADAT3, ADCY8, ADCYAP1, ADGRA1, ADGRA3, AFF2, AGAP1, AGAP6, AGR3, ALG13, ALPP, AMOT, AMZ2, ANKRD2, ANKRD30A, ANKRD30B, ANKRD40CL, ANKRD62, ANKRD7, ANKRD9, ANO9, ANXA2R, AP5S1, APBA2, APEX2, APLN, APOBEC1, APOOL, ARAF, ARAP2, ARHGAP22, ARHGAP35, ARHGAP36, ARHGAP45, ARHGAP6, ARHGEF11, ARHGEF6, ARHGEF9, ARMCX5, ARMCX5-GPRASP2, ARPC1A, ARRB2, ARRDC4, ARX, ASB15, ASB5, ASB9, ASCL1, ASRGL1, ATAD3C, ATF4, ATF5, ATF6, ATG16L2, ATG4A, ATG4C, ATOX1, ATP11A, ATP11C, ATP12A, ATP2C2, ATP6V0E1, ATP7A, ATRX, ATXN7L1, ATXN7L3B, B3GAT1, B3GLCT, BANP, BARD1, BCAP31, BCAS3, BCDIN3D, BCKDHB, BCL9, BCOR, BDNF, BEX3, BHLHE23, BICDL2, BICRAL, BIN1, BLCAP, BMP6, BMS1, BNC1, BNIP3, BRAF, BRD3, BRWD3, BSN, BTBD19, BTBD3, BTG3, BTK, BTN1A1, BUD13, C19orf25, C19orf53, C1GALT1, C1GALT1C1, C1orf159, C7orf25, C8orf89, CACNA1A, CACNA1B, CACNA1F, CACYBP, CADM2, CADM4, CAGE1, CAPZA1, CASK, CATIP, CBLB, CBLN4, CBY3, CCDC125, CCDC127, CCDC160, CCDC174, CCDC188, CCDC22, CCDC32, CCDC47, CCDC74A, CCDC83, CCNQ, CCNYL1, CD164L2, CD99L2, CDC42EP3, CDH10, CDH11, CDH12, CDH19, CDH4, CDH9, CDKL5, CELSR1, CENPI, CEP135, CERS3, CFAP161, CFAP77, CFP, CGA, CHAMP1, CHD5, CHI3L2, CHIC1, CHLSN, CHORDC1, CHRM3, CHST8, CIART, CIDEB, CISH, CLCN5, CLEC2D, CLPSL1, CNKSR2, CNTLN, CNTN3, CNTNAP3B, COA6, COG6, COL18A1, COL21A1, COL5A1, CPLANE2, CPNE4, CRNN, CRYAA, CRYBA2, CSMD1, CSNK1D, CTDP1, CTNNA2, CTNNA3, CUL4B, CXCL5, CXXC1, CYP2R1, CYP2W1, CYP4F22, DACH2, DCLK1, DEGS2, DEPP1, DGAT1, DGAT2L6, DGKK, DHRS7B, DHX58, DIAPH2, DIP2C, DIPK2B, DIRAS3, DLG3, DLG4, DLGAP1, DLGAP2, DLL1, DMD, DMRT2, DNAAF6, DNAI2, DPP6, DPY19L1, DRG2, DSCAM, DSEL, DSG1, DUSP29, DUSP9, EAPP, EBF1, EBF2, EBF4, EBP, EDA, EDEM1, EEFSEC, EFNA5, EFNB1, EGFL6, EGFL7, EGFR, EIF2B1, EIF2S3, EIF5A, ELF4, ELFN1, ELK1, EML6, ENOSF1, ENOX2, ENPP6, EOLA1, EPB41L4B, EPHA3, EPHA4, EPS8L1, EPS8L2, ERCC6L, ERCC6L2, ERF, ERFL, ERG, ERICH1, ERVV-2, ESX1, ETDC, ETS1, EVX1, EXOC3L2, EZHIP, F8, F8A1, F8A3, FAAH2, FAAP20, FAM120C, FAM131A, FAM135B, FAM156A, FAM199X, FAM3A, FAM47A, FAM47C, FAM50B, FAM53A, FAM9A, FANCC, FANK1, FCHO1, FCSK, FGD1, FGF12, FGF13, FGF18, FGF9, FHL1, FIGN, FLNA, FNDC10, FOLH1, FOXC1, FOXG1, FOXO4, FPGS, FRMD6, FRMPD3, FRMPD4, FSTL4, FTSJ1, FUT8, FXN, FZD10, GAB3, GABRE, GABRQ, GALK2, GALNT6, GAREM2, GAS6, GBE1, GBP6, GCM2, GCSAML, GDF6, GDPD2, GEMIN8, GET1, GET1-SH3BGR, GJA3, GK, GLDC, GLRX3, GNAQ, GNAS, GNL3L, GOLGA8B, GOLGA8J, GPC1, GPKOW, GPR101, GPR143, GPR174, GPR39, GPR45, GPR50, GRB10, GRIA3, GRIK4, GRIN2A, GRIPAP1, GRM4, GRM5, GRM7, GSC, GSK3B, GSPT2, GSTCD, GSTO2, GSX1, GTPBP4, H1-7, H2BC11, H2BC13, H2BC18, HAND1, HAND2, HAUS7, HCCS, HCN2, HDAC4, HDAC6, HDAC8, HELT, HEPN1, HEY2, HFM1, HIVEP3, HK2, HLF, HLX, HM13, HMX3, HNRNPH2, HOOK2, HOXA11, HOXC10, HPCAL1, HPCAL4, HPRT1, HS3ST1, HS6ST1, HS6ST2, HSD17B11, HSF5, HSPA12B, IDH1, IDS, IFNA8, IFNAR2, IGBP1, IGFBP7, IGSF11, IKBKG, IL13RA1, INPP4B, INPPL1, INSM2, IRAG1, IRAK1BP1, IRF2BP2, IRF2BPL, IRS4, IRX1, IRX2, ITGB1, JADE1, JAKMIP3, KBTBD2, KCNH7, KCNJ2, KCNN1, KCNQ2, KCNT2, KCTD7, KDM2A, KDM4B, KDM4E, KHDRBS3, KIAA1210, KIAA1217, KIAA1671, KIF2B, KIF4A, KIRREL1, KLF2, KLF8, KLHDC4, KLHL15, KLHL30, KLHL34, KLK15, KLK4, KRABD4, KRT27, L3MBTL1, LAGE3, LAMA1, LAMA2, LAMP2, LAS1L, LCA5, LDHAL6A, LDOC1, LEP, LGMN, LHFPL3, LHX2, LIMCH1, LINGO2, LMNB2, LPL, LRATD2, LRIF1, LRMDA, LRRC36, LRRC55, LRRC9, LSAMP, LYPD5, LZTS1, MAF, MAFF, MAGEB16, MAGED2, MAGEE2, MAGI1, MAGT1, MALRD1, MAP2K3, MAP3K15, MAP4K3, MAP7D3, MAPK10, MAPK8IP2, MARK4, MBNL3, MBTPS2, MCHR2, MCTS1, MDGA1, MECP2, MED12, MED19, MEI1, MEMO1, METRNL, MEX3B, MFSD12, MGST3, MID1IP1, MKNK2, MMGT1, MMP9, MOB3A, MORC4, MORF4L2, MOSPD1, MRGPRF, MROH1, MROH5, MRPL23, MRPL39, MRPL45, MS4A15, MSN, MSRB3, MSX2, MTM1, MTMR1, MTMR8, MTRR, MYCN, MYH9, MYL5, MYO10, MYO1F, MYO7A, MYRF, MYT1L, MZF1, MZT2A, NAA10, NALF2, NANOS2, NAPG, NBDY, NBPF1, NBPF8, NCAM2, NDN, NDST4, NDUFA10, NDUFB11, NDUFV1, NEDD4, NFATC1, NHP2, NHSL2, NKAIN2, NKAP, NKX1-1, NKX2-3, NLGN3, NLRP1, NOC4L, NOL11, NOTCH3, NOVA2, NPFFR1, NPIPB12, NR1H4, NR2F2, NR3C2, NRG3, NSDHL, NSG2, NTMT1, NTRK3, NUDT10, NUDT7, NUMBL, NUP210, NUP62CL, NUPR2, NUTM2F, OAZ1, OCRL, OCSTAMP, ODF1, OGT, OR11H1, OR13G1, OR2C3, OR2L13, OR6C76, OR6S1, OSBP, OSMR, PABIR2, PABPC1L2B, PABPC3, PABPC4, PACSIN2, PAG1, PAK3, PALLD, PALM, PAPOLB, PAPSS1, PAX5, PAX8, PBX3, PCDH1, PCDH11X, PCDH17, PCDH18, PCDH19, PCDH20, PCDH7, PCDH9, PCDHA6, PCDHA7, PCDHGA5, PCDHGB3, PCDHGC3, PCSK1, PCYT1B, PDE10A, PDGFA, PDHA1, PDIA2, PDK3, PDPN, PDXDC1, PDZD11, PDZD4, PELI1, PGGHG, PGK1, PGRMC1, PHF3, PHKA1, PHKA2, PICK1, PIEZO2, PIGA, PIGBOS1, PIGQ, PIN4, PIR, PLA2G4A, PLAAT5, PLAC1, PLAC8, PLAGL2, PLEKHG4B, PLIN5, PLPP3, PLS3, PLXNA3, PLXNB3, PMAIP1, PNCK, PNMA3, POF1B, POFUT2, POLA1, POLD4, POLR3K, POM121L2, PORCN, POTEA, POTEC, POTEF, POU3F4, PPCDC, PPFIA3, PPIAL4H, PPP1R2B, PPP1R36, PPP1R3F, PPP4R1, PPP4R4, PQBP1, PRDM16, PRDM8, PRDM9, PRDX4, PRICKLE3, PRIM2, PRKAG2, PRKCA, PRKCZ, PRKD1, PRKG1, PRMT2, PROB1, PROP1, PRR15, PRR20G, PRRG1, PRRG3, PRRT1B, PRSS16, PRXL2C, PSAPL1, PSMD10, PTCHD1, PTDSS2, PTF1A, PTGES3, PTK6, PTPN2, PTPRD, PTPRS, QTGAL, RAB9B, RABL2A, RAD51AP1, RALGAPA2, RANBP1, RANBP9, RAP2C, RAPGEF2, RARA, RASGEF1C, RASSF9, RBAK-RBAKDN, RBFOX1, RBFOX3, RBM10, RBM3, RBMX, RBMX2, RBPJL, RCAN2, REC8, RELN, REXO1, REXO4, RFC3, RFX8, RGL3, RGMA, RGN, RGPD8, RGS14, RGS22, RHOBTB1, RHOXF2B, RIMBP2, RIN2, RLF, RNASEH2B, RNF166, RNF17, RNF32, ROBO1, RP2, RPA1, RPA4, RPGR, RPIA, RPL10, RPL11, RPL39, RPS13, RPS6KA6, RPUSD1, RS1, RSL24D1, RSPH3, RTEL1, RTL1, RTL8A, RTL8B, RTL8C, RTP5, RXYLT1, RYR1, S100G, SAA4, SART3, SAT1, SATL1, SBF2, SCARA5, SCGN, SCML1, SCML2, SCRG1, SCUBE3, SDC3, SEC22B, SEC31B, SEC61B, SEC61G, SELENOS, SEMA3A, SEMA6A, SEPTIN6, SERTM2, SESN3, SETDB1, SFSWAP, SFXN1, SGCE, SGCZ, SGK1, SGSM2, SH2D4B, SH3BGRL, SH3PXD2A, SHANK2, SHQ1, SHROOM4, SIM1, SLC12A3, SLC12A7, SLC14A1, SLC16A2, SLC17A3, SLC17A9, SLC1A4, SLC23A2, SLC25A14, SLC25A2, SLC25A43, SLC25A52, SLC25A53, SLC2A13, SLC2A14, SLC2A2, SLC35B3, SLC45A1, SLC6A14, SLC7A3, SLC9A3, SLC9A6, SLC9A7, SLFN12L, SLITRK1, SLITRK2, SLITRK4, SLITRK6, SLX4, SMARCA1, SMCO1, SMG5, SMIM10, SMIM23, SMIM38, SMIM43, SMOC2, SNAP47, SNRPF, SNRPN, SNU13, SNURF, SNX10, SNX12, SNX27, SOCS1, SORCS1, SOX2, SOX3, SOX6, SP8, SPANXN1, SPANXN4, SPATA13, SPATA31A3, SPATA31A7, SPIN2A, SPIN2B, SPIN3, SPIN4, SPINK7, SPMIP6, SPRN, SPRY2, SPTLC1, SRGAP2C, SRPK2, SRPK3, SRPX, SRRM3, SRSF3, SSR4, SSTR5, STAG2, STARD8, STIL, STK26, STRAP, STXBP5L, SULT1A1, SUN1, SVOPL, SYCE1, SYN1, SYP, SYT1, SYT3, TAB3, TACC1, TAF1, TAF9B, TAFA3, TBC1D25, TBC1D26, TBC1D32, TBL1X, TBPL2, TBX15, TCEAL1, TCEAL2, TCEAL3, TCEAL6, TCEANC, TCFL5, TEKT1, TENM4, TEX13C, TFAP2A, TFB2M, TGFBI, TGM6, THOC2, TICAM2, TIMM17B, TIMM8A, TINAGL1, TKFC, TKTL1, TLE1, TM9SF2, TMEFF2, TMEM106B, TMEM132B, TMEM132C, TMEM144, TMEM14C, TMEM175, TMEM182, TMEM200B, TMEM204, TMEM255A, TMEM260, TMEM269, TMEM47, TMLHE, TMSB15A, TMSB15B, TMSB4X, TMTC2, TNFRSF10A, TNFRSF6B, TNKS, TNRC6C, TNS3, TOMM7, TOPAZ1, TPBG, TPH1, TRA2A, TRAF5, TRAPPC11, TREH, TRHDE, TRIM43B, TRIM50, TRIM51, TRIM71, TRIML1, TRMT10C, TRMT2B, TRPA1, TRPC4AP, TRPM2, TRPM4, TSC22D3, TSHZ2, TSPAN6, TSPAN7, TSPEAR, TSPOAP1, TSPYL2, TTC8, TTC9B, TUBA1B, TUBB8B, TXNDC11, UBA1, UBAP1L, UBE2A, UBE2V2, UBE2W, UBL4A, UBQLN2, ULBP1, UNC13C, UPF3B, UPK3B, USH1G, USP11, USP51, UTP14A, UTP6, UTRN, UXS1, UXT, VAV2, VCAN, VEGFC, VGLL2, VMA21, VPS29, VPS53, VSIG4, VSTM2A, VSTM4, VWF, WAS, WBP2NL, WDR13, WDR27, WDR81, WDR88, WIPF3, WNT10B, WT1, XIAP, XK, YIPF6, YTHDC2, YY2, ZAP70, ZBED4, ZBTB16, ZBTB33, ZBTB40, ZBTB45, ZC3H12B, ZCCHC12, ZCCHC13, ZCCHC18, ZCCHC2, ZDHHC15, ZDHHC17, ZDHHC22, ZDHHC9, ZFHX4, ZFP28, ZFP64, ZFP92, ZFR2, ZG16, ZIC3, ZMAT1, ZMAT2, ZMYM3, ZNF138, ZNF184, ZNF185, ZNF205, ZNF217, ZNF267, ZNF273, ZNF280C, ZNF331, ZNF337, ZNF33B, ZNF41, ZNF423, ZNF438, ZNF449, ZNF483, ZNF486, ZNF502, ZNF541, ZNF556, ZNF558, ZNF564, ZNF57, ZNF577, ZNF597, ZNF599, ZNF613, ZNF627, ZNF66, ZNF699, ZNF705G, ZNF711, ZNF714, ZNF717, ZNF75D, ZNF775, ZNF777, ZNF785, ZNF81, ZNF835, ZP4, ZPLD1, ZXDA, ZXDB, ZZZ3
Column: 41467_2022_35650_MOESM4_ESM.xlsx-Data_S5_allele-specific_CGIs-Unnamed_21
Caption: (see Methods). Therefore, we generated four datasets from PCR-amplified genomic DNA of Escherichia coli K1**2**  Supplementary Data 1-7

Paper: PMC9789962
